Gene lists read by software from the paper's tables and supplementary files (Rummagene). Names were converted to human gene symbols, whatever the organism studied; row order is not kept.

Genes (1753): A4GALT A4GNT AACS AADAC AADAT AANAT AASS ABAT ABCA1 ABCA3 ABCA4 ABCA8 ABCB1 ABCB11 ABCB4 ABCB6 ABCC1 ABCC11 ABCC2 ABCC3 ABCC4 ABCC5 ABCD1 ABCD2 ABCD3 ABCG2 ABCG5 ABCG8 ABHD5 ABO ACAA1 ACAA2 ACACA ACACB ACAD10 ACAD11 ACAD8 ACAD9 ACADL ACADM ACADS ACADSB ACADVL ACAT1 ACAT2 ACE2 ACER1 ACER2 ACER3 ACHE ACLY ACMSD ACO1 ACO2 ACOT1 ACOT11 ACOT12 ACOT13 ACOT2 ACOT4 ACOT6 ACOT7 ACOT8 ACOX1 ACOX2 ACOX3 ACP1 ACP2 ACP3 ACP5 ACP6 ACSBG1 ACSBG2 ACSL1 ACSL3 ACSL4 ACSL5 ACSL6 ACSM1 ACSM2A ACSM2B ACSM3 ACSM4 ACSM5 ACSS1 ACSS2 ACSS3 ACY1 ACY3 ACYP1 ACYP2 ADA ADCY1 ADCY10 ADCY2 ADCY3 ADCY4 ADCY5 ADCY6 ADCY7 ADCY8 ADCY9 ADH1A ADH1B ADH1C ADH4 ADH5 ADH6 ADH7 ADHFE1 ADI1 ADK ADO ADSL ADSS1 ADSS2 AFMID AGA AGK AGL AGMAT AGPAT1 AGPAT2 AGPAT3 AGPAT4 AGPAT5 AGXT AGXT2 AHCY AHCYL1 AICDA AK1 AK2 AK3 AK4 AK5 AK7 AKR1A1 AKR1B1 AKR1B10 AKR1C1 AKR1C2 AKR1C3 AKR1C4 AKR1D1 AKR7A2 ALAD ALAS1 ALAS2 ALDH18A1 ALDH1A1 ALDH1A2 ALDH1A3 ALDH1B1 ALDH1L1 ALDH1L2 ALDH2 ALDH3A1 ALDH3A2 ALDH3B1 ALDH3B2 ALDH4A1 ALDH5A1 ALDH6A1 ALDH7A1 ALDH9A1 ALDOA ALDOB ALDOC ALG10 ALG12 ALG1L2 ALG5 ALOX12 ALOX15 ALOX15B ALOX5 ALPG ALPI ALPL ALPP AMACR AMD1 AMDHD1 AMDHD2 AMPD1 AMPD2 AMPD3 AMT AMY1A AMY1B AMY1C AMY2A AMY2B ANPEP AOC1 AOC2 AOC3 AOX1 APRT AQP10 AQP3 AQP7 AQP8 AQP9 ARG1 ARG2 ARSA ARSB ASAH1 ASAH2 ASH1L ASL ASMT ASNS ASPA ASPG ASRGL1 ASS1 ATIC ATP10A ATP11A ATP11C ATP2B1 ATP2B2 ATP2B3 ATP2B4 ATP5F1A ATP5F1B ATP5F1C ATP5F1D ATP5F1E ATP5MC1 ATP5MC2 ATP5MC3 ATP5ME ATP5MF ATP5MG ATP5MGL ATP5PB ATP5PD ATP5PF ATP5PO ATP8A1 ATP8B1 ATP8B2 AUH B3GALNT1 B3GALNT2 B3GALT1 B3GALT2 B3GALT4 B3GALT5 B3GALT6 B3GAT1 B3GAT2 B3GAT3 B3GLCT B3GNT2 B3GNT3 B3GNT4 B3GNT5 B3GNT6 B3GNT7 B3GNT8 B3GNT9 B4GALNT1 B4GALNT2 B4GALNT3 B4GALNT4 B4GALT1 B4GALT2 B4GALT3 B4GALT4 B4GALT5 B4GALT6 B4GALT7 BAAT BBOX1 BCAT1 BCAT2 BCHE BCKDHA BCKDHB BCO1 BDH1 BHMT BHMT2 BLVRA BLVRB BPGM BPNT1 BSG BTD C1GALT1 CA1 CA12 CA13 CA14 CA2 CA3 CA4 CA5A CA5B CA6 CA7 CA8 CA9 CAD CANT1 CARNS1 CAT CBR1 CBR3 CBS CD36 CD38 CDA CDIPT CDO1 CDS1 CDS2 CEL CEPT1 CERK CERS1 CERS2 CERS3 CERS4 CERS5 CERS6 CERT1 CES1 CES2 CES3 CES5A CFTR CH25H CHAT CHDH CHIA CHIT1 CHKA CHKB CHPF CHPF2 CHPT1 CHST1 CHST11 CHST12 CHST13 CHST14 CHST2 CHST3 CHST4 CHST5 CHST6 CHST7 CHSY1 CHSY3 CKB CKM CKMT1A CKMT1B CKMT2 CLC CLPS CLTRN CLYBL CMA1 CMAS CMPK1 CMPK2 CNDP1 CNDP2 COASY COMT COMTD1 COQ2 COQ3 COQ5 COQ6 COQ7 COX4I1 COX4I2 COX5A COX5B COX6A1 COX6A2 COX6B1 COX6B2 COX6C COX7A1 COX7A2 COX7A2L COX7B COX7B2 COX7C COX8A COX8C COXFA4 CP CPA1 CPA2 CPA5 CPA6 CPOX CPS1 CPT1A CPT1B CPT1C CPT2 CRAT CRLS1 CROT CS CSAD CSGALNACT1 CSGALNACT2 CTDSPL2 CTH CTPS1 CTPS2 CTSA CYB5D1 CYB5R1 CYB5R2 CYB5R3 CYBRD1 CYC1 CYP11A1 CYP11B1 CYP11B2 CYP17A1 CYP19A1 CYP1A1 CYP1A2 CYP1B1 CYP21A2 CYP24A1 CYP27A1 CYP27B1 CYP2A13 CYP2A6 CYP2A7 CYP2B6 CYP2C18 CYP2C19 CYP2C8 CYP2C9 CYP2D6 CYP2E1 CYP2F1 CYP2J2 CYP2S1 CYP2U1 CYP39A1 CYP3A4 CYP3A43 CYP3A5 CYP3A7 CYP46A1 CYP4A11 CYP4B1 CYP4F11 CYP4F12 CYP4F2 CYP4F22 CYP4F3 CYP4F8 CYP4V2 CYP4X1 CYP4Z1 CYP51A1 CYP7A1 CYP7B1 CYP8B1 DAGLA DAGLB DAO DBH DBI DBT DCK DCT DCTD DCTPP1 DCXR DDC DDO DECR1 DECR2 DEGS1 DEGS2 DERA DGAT1 DGAT2 DGKA DGKB DGKD DGKE DGKG DGKH DGKI DGKQ DGKZ DGUOK DHCR24 DHCR7 DHFR DHODH DHRS3 DHRS4 DHRS9 DIO1 DIO2 DIO3 DLAT DLD DLST DMAC2L DMGDH DOLPP1 DOT1L DPEP1 DPEP2 DPEP3 DPM2 DPYD DPYS DPYSL2 DPYSL3 DTYMK DUSP11 DUT EBP ECH1 ECHDC2 ECHS1 ECI1 ECI2 EHHADH EHMT1 EHMT2 ELOVL1 ELOVL2 ELOVL3 ELOVL4 ELOVL5 ELOVL6 ELOVL7 ENO1 ENO2 ENO3 ENOPH1 ENPP1 ENPP2 ENPP3 ENPP6 ENPP7 ENTPD1 ENTPD2 ENTPD3 ENTPD4 ENTPD5 ENTPD6 ENTPD8 EPHX2 EPX ESD ETFA ETFB ETFDH ETNK1 ETNK2 ETNPPL EXT1 EXT2 EXTL1 EXTL2 EXTL3 FAAH2 FABP1 FABP12 FABP2 FABP3 FABP4 FABP5 FABP6 FABP7 FABP9 FADS1 FADS2 FADS3 FADS6 FAH FAM20B FASN FAXDC2 FBP1 FBP2 FCSK FDFT1 FDPS FECH FGGY FH FIG4 FLAD1 FLVCR1 FN3K FN3KRP FOLR1 FOLR2 FOLR3 FPGS FPGT FTCD FTH1 FTL FTMT FUCA1 FUCA2 FUT1 FUT2 FUT3 FUT4 FUT5 FUT6 FUT7 FUT9 G6PC1 G6PC2 G6PC3 G6PD GAA GAD1 GAD2 GAL3ST1 GALC GALE GALK1 GALK2 GALNS GALNT1 GALNT10 GALNT11 GALNT12 GALNT13 GALNT14 GALNT15 GALNT2 GALNT3 GALNT4 GALNT5 GALNT6 GALNT7 GALNT8 GALNT9 GALNTL5 GALT GAMT GANC GAPDH GAPDHS GART GATM GBA1 GBA2 GBE1 GBGT1 GCAT GCDH GCH1 GCK GCLC GCLM GCNT1 GCNT2 GCNT3 GCNT4 GCNT7 GCSH GDA GFPT1 GFPT2 GFUS GGCT GGH GGPS1 GGT1 GGT5 GGT6 GGT7 GGTLC1 GGTLC2 GK GK2 GK3 GLA GLB1 GLB1L GLCE GLDC GLO1 GLRX GLRX2 GLS GLS2 GLT6D1 GLT8D1 GLT8D2 GLTP GLUD1 GLUD2 GLUL GLYAT GLYCTK GM2A GMDS GMPPA GMPPB GMPR GMPR2 GMPS GNE GNMT GNPDA1 GNPDA2 GNPNAT1 GNS GOT1 GOT2 GPAA1 GPAM GPAT4 GPCPD1 GPD1 GPD2 GPI GPT GPT2 GPX1 GPX2 GPX3 GPX4 GPX5 GPX6 GPX7 GPX8 GRHPR GSR GSS GSTM1 GSTM2 GSTZ1 GUCA1A GUCY1A1 GUCY1A2 GUCY1B1 GUCY2C GUCY2D GUCY2F GUK1 GUSB GYG1 GYG2 GYS1 GYS2 H6PD HAAO HACD1 HACD2 HACD3 HACD4 HACL1 HADH HADHA HADHB HAGH HAGHL HAL HAO1 HAO2 HAS1 HAS2 HAS3 HCST HDC HDLBP HEPH HEXA HEXB HEXD HGD HIBADH HIBCH HIGD2A HK1 HK2 HK3 HKDC1 HLCS HMBS HMGCL HMGCLL1 HMGCR HMGCS1 HMGCS2 HMOX1 HMOX2 HNMT HPD HPGD HPGDS HPRT1 HS2ST1 HS3ST1 HS3ST2 HS3ST3A1 HS3ST3B1 HS3ST4 HS3ST5 HS3ST6 HS6ST1 HS6ST2 HS6ST3 HSD11B1 HSD17B1 HSD17B10 HSD17B11 HSD17B12 HSD17B2 HSD17B3 HSD17B4 HSD17B6 HSD17B7 HSD17B8 HSD3B1 HSD3B2 HSD3B7 HYAL3 HYKK IDH1 IDH2 IDH3A IDH3B IDH3G IDI1 IDI2 IDO1 IDO2 IDS IDUA IL4I1 IMPA1 IMPA2 IMPDH1 IMPDH2 INPP1 INPP4A INPP4B INPP5A INPP5B INPP5D INPP5E INPP5F INPP5J INPPL1 IREB2 ISYNA1 ITPA ITPK1 ITPKA ITPKB ITPKC IVD KDSR KHK KL KMO KMT2A KMT2B KMT2C KMT2D KMT2E KMT5A KMT5B KMT5C KYAT1 KYNU LALBA LBR LCAT LCLAT1 LCT LDHA LDHAL6A LDHAL6B LDHB LDHC LDHD LGALS13 LGSN LIPA LIPC LIPE LIPF LIPG LOC102724197 LOXL2 LPIN1 LPIN2 LPIN3 LPL LPO LRAT LRTOMT LSS LTA4H LTC4S LYZL1 MAGEA2B MAN2B1 MANBA MANSC1 MAOA MAOB MAT1A MAT2A MAT2B MBOAT1 MBOAT2 MCCC1 MCCC2 MCEE MDH1 MDH1B MDH2 MDP1 ME1 ME2 ME3 MECR MGAM MGAT4C MGAT4D MGAT5 MGAT5B MGLL MGST2 MGST3 MIA3 MINPP1 MIOX MLYCD MMUT MOGAT1 MOGAT2 MOXD1 MPC1 MPC2 MPI MPO MPST MSMO1 MT-CO1 MT-CO2 MT-CO3 MT-CYB MT-ND1 MT-ND2 MT-ND3 MT-ND4 MT-ND4L MT-ND5 MT-ND6 MTAP MTHFD1 MTHFD1L MTHFD2 MTHFD2L MTHFR MTHFS MTMR1 MTMR14 MTMR2 MTMR3 MTMR6 MTMR7 MTMR8 MTR MVD MVK MYO5B NADSYN1 NAGA NAGK NAGLU NAGS NAMPT NANP NANS NAPRT NDST1 NDST2 NDST3 NDST4 NDUFA1 NDUFA10 NDUFA11 NDUFA12 NDUFA13 NDUFA2 NDUFA3 NDUFA5 NDUFA6 NDUFA7 NDUFA8 NDUFA9 NDUFAB1 NDUFB1 NDUFB10 NDUFB11 NDUFB2 NDUFB3 NDUFB4 NDUFB5 NDUFB6 NDUFB7 NDUFB8 NDUFB9 NDUFC1 NDUFC2 NDUFS1 NDUFS2 NDUFS3 NDUFS4 NDUFS5 NDUFS6 NDUFS7 NDUFS8 NDUFV1 NDUFV2 NDUFV3 NEU1 NEU2 NEU3 NEU4 NIT2 NME1 NME1-NME2 NME3 NME4 NME6 NME7 NMNAT1 NMNAT2 NMNAT3 NMRK1 NNMT NOL9 NOS1 NOS2 NOS3 NPC1 NPC1L1 NPR1 NPR2 NQO1 NSD1 NSD2 NSD3 NSDHL NSF NT5C NT5C1A NT5C1B NT5C1B-RDH14 NT5C2 NT5C3A NT5DC3 NT5E NT5M NUDT12 NUDT5 OAT OCRL ODC1 OGA OGDH OGT OPLAH OTC OXCT1 OXCT2 P4HA1 P4HA2 P4HA3 PAFAH1B1 PAFAH1B2 PAFAH1B3 PAFAH2 PAH PAICS PANK1 PANK2 PANK3 PANK4 PAPSS1 PAPSS2 PC PCBD1 PCK1 PCK2 PCYT1A PCYT1B PCYT2 PDE10A PDE11A PDE1A PDE1B PDE1C PDE2A PDE3A PDE3B PDE4A PDE4B PDE4C PDE4D PDE5A PDE6A PDE6B PDE6C PDE6D PDE6G PDE6H PDE7A PDE7B PDE8A PDE8B PDE9A PDHA1 PDHA2 PDHB PDHX PDPR PECR PEMT PEPD PFAS PFKFB1 PFKFB2 PFKFB3 PFKFB4 PFKL PFKM PFKP PGAM1 PGAM2 PGAP1 PGD PGGHG PGK1 PGK2 PGLS PGM1 PGM2 PGM2L1 PGM3 PGS1 PHEX PHGDH PHOSPHO1 PHPT1 PHYH PHYKPL PI4K2A PI4KA PI4KB PIGA PIGB PIGC PIGF PIGG PIGH PIGK PIGL PIGM PIGN PIGO PIGP PIGQ PIGS PIGT PIGU PIGV PIGW PIGX PIGZ PIK3C2A PIK3C2B PIK3C2G PIK3C3 PIK3CA PIK3CB PIK3CD PIK3CG PIK3R1 PIK3R2 PIK3R3 PIK3R5 PIKFYVE PIP4K2A PIP4K2B PIP4K2C PIP5K1A PIP5K1B PIP5K1C PIP5KL1 PIPOX PISD PKLR PKM PLA2G10 PLA2G12A PLA2G1B PLA2G2A PLA2G2D PLA2G2E PLA2G2F PLA2G3 PLA2G4A PLA2G4B PLA2G4E PLA2G5 PLA2G6 PLA2G7 PLCB1 PLCB2 PLCB3 PLCB4 PLCD1 PLCD3 PLCD4 PLCE1 PLCG1 PLCG2 PLCH1 PLCH2 PLCL1 PLCXD2 PLCZ1 PLD1 PLD2 PLD3 PLD4 PLD6 PLPBP PLPP1 PLPP2 PLPP3 PLPP4 PLPP5 PLPP6 PLPP7 PLPPR2 PLPPR3 PLPPR4 PLPPR5 PMM1 PMM2 PMPCA PMVK PNLIP PNLIPRP1 PNLIPRP2 PNLIPRP3 PNMT PNP PNPLA2 PNPLA3 PNPLA4 POFUT3 POFUT4 POGLUT1 POMGNT1 PON3 PPAT PPCDC PPCS PPOX PPT1 PPT2 PRDX1 PRDX2 PRDX3 PRDX6 PRODH PRODH2 PRPS1 PRPS1L1 PRPS2 PSAP PSAT1 PSPH PTDSS1 PTDSS2 PTEN PTGDS PTGES PTGES2 PTGES3 PTGIS PTGR3 PTGS1 PTGS2 PTPDC1 PTPMT1 PTPRQ PTS PXDN PXDNL PYCR1 PYCR2 PYCR3 PYGB PYGL PYGM QDPR QPRT QTGAL RALBP1 RBKS RBP1 RBP2 RBP4 RDH10 RDH11 RDH12 RDH13 RDH14 RDH16 RDH5 RDH8 RENBP RFK RHBG RHCG RPE RPIA RPL14 RPP14 RRM1 RRM2 RRM2B RWDD2A SACM1L SARDH SAT1 SAT2 SC5D SCARB1 SCARF2 SCD SCD5 SCP2 SDHA SDHB SDHC SDHD SDR16C5 SDS SDSL SEC11A SEC11C SELENOI SETD1A SETD1B SETD2 SETD7 SETDB1 SETDB2 SETMAR SGMS1 SGMS2 SGPL1 SGPP1 SGPP2 SGSH SHMT1 SHMT2 SI SLC10A1 SLC10A2 SLC10A6 SLC11A2 SLC12A3 SLC12A4 SLC12A5 SLC12A6 SLC12A7 SLC13A1 SLC13A2 SLC13A3 SLC13A4 SLC13A5 SLC14A1 SLC14A2 SLC15A1 SLC15A2 SLC16A1 SLC16A10 SLC16A2 SLC16A3 SLC16A7 SLC16A8 SLC17A5 SLC17A6 SLC17A7 SLC17A8 SLC18A1 SLC18A2 SLC18A3 SLC19A1 SLC19A2 SLC19A3 SLC1A1 SLC1A2 SLC1A3 SLC1A4 SLC1A5 SLC1A6 SLC1A7 SLC22A1 SLC22A10 SLC22A11 SLC22A12 SLC22A13 SLC22A2 SLC22A3 SLC22A4 SLC22A5 SLC22A6 SLC22A7 SLC22A8 SLC22A9 SLC23A1 SLC23A2 SLC24A1 SLC24A2 SLC24A3 SLC24A4 SLC25A1 SLC25A10 SLC25A11 SLC25A12 SLC25A13 SLC25A14 SLC25A15 SLC25A16 SLC25A17 SLC25A18 SLC25A19 SLC25A2 SLC25A20 SLC25A21 SLC25A22 SLC25A26 SLC25A27 SLC25A28 SLC25A29 SLC25A37 SLC25A6 SLC26A1 SLC26A11 SLC26A2 SLC26A3 SLC26A4 SLC26A6 SLC26A7 SLC26A8 SLC26A9 SLC27A1 SLC27A2 SLC27A3 SLC27A4 SLC27A5 SLC27A6 SLC28A1 SLC28A2 SLC28A3 SLC29A1 SLC29A2 SLC29A3 SLC29A4 SLC2A1 SLC2A10 SLC2A11 SLC2A12 SLC2A13 SLC2A14 SLC2A2 SLC2A3 SLC2A4 SLC2A5 SLC2A6 SLC2A7 SLC2A8 SLC2A9 SLC32A1 SLC33A1 SLC35A1 SLC35A2 SLC35A3 SLC35B2 SLC35B4 SLC35C1 SLC35D1 SLC35D2 SLC36A1 SLC36A2 SLC36A4 SLC37A1 SLC37A4 SLC38A1 SLC38A2 SLC38A3 SLC38A4 SLC38A5 SLC3A1 SLC3A2 SLC40A1 SLC43A1 SLC43A2 SLC46A1 SLC4A1 SLC4A10 SLC4A2 SLC4A3 SLC4A5 SLC4A7 SLC4A8 SLC4A9 SLC51A SLC51B SLC52A1 SLC52A2 SLC52A3 SLC5A1 SLC5A10 SLC5A11 SLC5A12 SLC5A2 SLC5A3 SLC5A5 SLC5A6 SLC5A7 SLC5A8 SLC5A9 SLC6A1 SLC6A11 SLC6A12 SLC6A13 SLC6A14 SLC6A18 SLC6A19 SLC6A2 SLC6A20 SLC6A3 SLC6A4 SLC6A5 SLC6A6 SLC6A7 SLC6A8 SLC6A9 SLC7A1 SLC7A10 SLC7A11 SLC7A2 SLC7A3 SLC7A5 SLC7A6 SLC7A7 SLC7A8 SLC7A9 SLC8A1 SLC8A2 SLC8A3 SLCO1A2 SLCO1B1 SLCO1B3 SLCO1C1 SLCO2A1 SLCO2B1 SLCO3A1 SLCO4A1 SMPD1 SMPD2 SMPD3 SMPD4 SMS SMYD3 SOAT1 SOAT2 SOD2 SORD SPCS1 SPCS2 SPCS3 SPHK1 SPHK2 SPR SPTLC1 SPTLC2 SPTLC3 SQLE SRD5A1 SRD5A3 SRM ST3GAL1 ST3GAL2 ST3GAL3 ST3GAL4 ST3GAL5 ST3GAL6 ST6GALNAC1 ST6GALNAC2 ST6GALNAC3 ST6GALNAC4 ST6GALNAC5 ST6GALNAC6 ST8SIA1 ST8SIA4 ST8SIA5 STARD3 STRA6 STS STT3A STT3B SUCLA2 SUCLG1 SUCLG2 SULT1A1 SULT1A2 SULT1A3 SULT1B1 SULT1C2 SULT1E1 SULT2A1 SULT2B1 SULT4A1 SUOX SUV39H1 SUV39H2 SYNJ1 SYNJ2 TALDO1 TAT TBCB TBXAS1 TDO2 TECR TECRL TH THNSL1 THTPA TK1 TK2 TKFC TKT TKTL1 TKTL2 TM7SF2 TMEM91 TMLHE TNNI3K TNS2 TPH1 TPH2 TPI1 TPK1 TPO TPP1 TPSAB1 TPSB2 TPSD1 TPTE2 TREH TST TUSC3 TXNRD1 TXNRD2 TYMP TYMS TYR TYRP1 UAP1 UAP1L1 UCK1 UCK2 UCKL1 UCP1 UCP2 UCP3 UEVLD UGCG UGDH UGGT1 UGGT2 UGP2 UGT1A1 UGT1A10 UGT1A3 UGT1A4 UGT1A5 UGT1A6 UGT1A7 UGT1A8 UGT1A9 UGT2A3 UGT2B10 UGT2B11 UGT2B15 UGT2B17 UGT2B28 UGT2B4 UGT2B7 UGT8 UMPS UPB1 UPP1 UPP2 UPRT UQCR10 UQCR11 UQCRB UQCRC1 UQCRC2 UQCRFS1 UQCRH UQCRQ UROC1 UROD UROS UST UXS1 VNN1 VNN2 XDH XYLB XYLT1 XYLT2
Column: 13062_2019_248_MOESM2_ESM.xlsx-Supplementary_Table_5-Unnamed_1
Caption: the enzymes performing that reaction (see Additional file 1: Figure S1, and Additional file **2**)  Table S1. Reaction graph. List of edges of the directed reaction graph generated formed by the giant connected component of Recon3D. Table S2. Genes under positive selection in the global metabolic network. Table S3. Genes under recent positive selection in individual metabolic pathways. Table S4. Connectivity of metabolic genes under positive selection compared to the rest of metabolic genes in individual metabolic pathways. Table S5. Global metabolic network giant connected component gene/reaction information. Table S6. Individual metabolic pathways gene/reaction information. (XLSX 4140 kb)

Paper: PMC6724310
